Paper: PMC6016867
Source: Rummagene, which extracts columns of genes from supplementary tables. Genes are given as human symbols even where the study used another organism, and not in the table's order.

Column: 10020_2018_18_MOESM1_ESM.xlsx-Supplementary_Table_S3-Unnamed_1
Caption: Additional file **1**  Supporting Information. (XLSX 54 kb)
Genes (5): CYP24A1 RSPH14 RGS14 CLDN14 CASR
